Paper: PMC12743103
Source: Rummagene, which extracts columns of genes from supplementary tables. Genes are given as human symbols even where the study used another organism, and not in the table's order.

Column: 430_2025_865_MOESM1_ESM.docx-0-target
Genes (5): CELSR2 EHD3 KIF24 OAZ1 ODAD3
